Paper: PMC6217001
Gene lists read by software from the paper's tables and supplementary files (Rummagene). Names were converted to human gene symbols, whatever the organism studied; row order is not kept.

Column: Table_2.XLSX-Table_15_Seed-Genes-Table_15_Seed_genes; Table_1.XLSX-Table_1-Unnamed_3
Caption: discover additional known interactions for all 216 curated seed genes (Additional File 3, Tables _**15**)  Click here for additional data file
Genes (212): AASS, ACTB, ADAT3, ADK, ADNP, ADSL, AGA, AHDC1, AIFM1, ALDH18A1, ALDH4A1, ALG13, ALG6, ALX4, AP1S1, AP4M1, ARG1, ARHGEF9, ARSL, ASPM, ASXL1, ATP1A2, ATP1A3, ATP6V0A2, ATP8A2, ATR, ATRX, B4GALT1, B4GALT7, BBS7, BRAF, BRWD3, C12orf57, CA8, CC2D1A, CCDC88C, CEP135, CEP41, CHD2, CHD7, CLCNKB, CLP1, COG6, CPLANE1, CRBN, CTDP1, CTSA, CUL4B, D2HGDH, DDHD2, DDX59, DEAF1, DHCR24, DHCR7, DHFR, DLAT, DMPK, DPM1, EFTUD2, EHMT1, ELOVL4, EMD, ENTPD1, EPG5, ERLIN2, EYA1, FBXL4, FBXO31, FGFR3, FMR1, FOLR1, FOXG1, FOXP1, FTCD, GABRA1, GAMT, GATM, GMPPA, GMPPB, GNPTAB, GRIA3, GRM1, HCN1, HDAC8, HERC2, HPRT1, HYCC1, IDUA, IGBP1, INPP5E, IRX5, KANSL1, KCNQ2, KCNT1, KCTD7, KIF5A, KIF5C, KMT2A, KNL1, KPTN, LARGE1, LARP7, MAGEL2, MAN2B1, MAOA, MBD5, MECP2, MED12, MGAT2, MLYCD, MPLKIP, MTR, MTRFR, MTRR, NAGA, NDE1, NDP, NEXMIF, NFIX, NIPBL, NSDHL, OCLN, OCRL, PAK3, PAX1, PCDH19, PDHA1, PDX1, PGAP2, PGAP3, PHGDH, PIGA, PIGL, PIK3R2, PLP1, PNKP, POMGNT1, POMT2, PPT1, PQBP1, PRKAR1A, PRSS12, PTDSS1, RAB18, RAB39B, RAD21, RAI1, RANBP2, RIT1, RNASET2, RTTN, SATB2, SCN1A, SEPSECS, SETD5, SGSH, SHANK3, SKI, SLC19A3, SLC2A1, SLC35A3, SLC4A4, SLC6A8, SLC9A6, SMAD4, SMARCA2, SMC1A, SMC3, SMS, SNIP1, SOS1, SPTAN1, SPTBN2, SRD5A3, ST3GAL5, STXBP1, SYNGAP1, SYP, SZT2, TAF2, TBC1D20, TBCE, TCF4, TECPR2, THOC6, TMCO1, TMEM237, TRMT10A, TSC2, TTI2, TUBA8, TUBB2A, TUBB3, UBE3A, UMPS, UPF3B, UQCRQ, UROC1, VPS13B, VPS53, WASHC4, WDR45, WDR62, WDR81, WWOX, XYLT1, YAP1, ZBTB16, ZBTB24, ZEB2, ZMYND11, ZSWIM6

Column: Table_2.XLSX-Table_16_Extended-List-Unnamed_1; Table_2.XLSX-Table_17_Full-Interact-Network-Unnamed_1
Caption: discover additional known interactions for all 216 curated seed genes (Additional File 3, Tables _**15**)  Click here for additional data file
Genes (485): ABHD16B, ABHD3, ACTB, ADA, ADAT3, ADD3, ADK, ADNP, ADSL, AGA, AGL, AGPS, AGT, AHDC1, AIFM1, AKT1, AKT1S1, ALDH18A1, ALG13, ALG14, ALG6, AMPD2, ANAPC10, AP1S1, AP4B1, AP4E1, AP4M1, AQP10, ARG1, ARHGEF7, ARHGEF9, ARSA, ARSL, ASIC4, ASPM, ASXL1, ATF7IP, ATG2A, ATG2B, ATP10B, ATP1A2, ATP1A3, ATP6V0A2, ATP6V1C1, ATP8A2, ATR, ATRX, AZIN1, B4GALT1, B4GALT3, BAP1, BBS7, BRWD3, BSN, BTK, C12orf57, C20orf96, CA2, CA8, CANX, CAT, CBR1, CCL20, CCNA2, CCNB3, CCPG1, CDCA5, CDKN1B, CEACAM4, CENPE, CENPF, CEP135, CEP170, CEP295, CEP41, CHD7, CHD8, CINP, CLCNKB, CLP1, COCH, COG6, COX7A2, COX7B, CPLANE1, CPSF1, CPSF2, CRBN, CRELD2, CROCC, CSN1S1, CTDP1, CTSA, CTSD, CUL4B, CYTH2, D2HGDH, DAG1, DBNL, DCAF16, DCPH1, DDHD2, DDIT4, DEAF1, DEPDC1, DFFB, DHCR24, DHCR7, DHFR, DIS3, DLAT, DMPK, DMRT2, DNAJB11, DNAJC7, DOT1L, DPM1, DUSP2, DYNC1H1, E4F1, ECI2, EFTUD2, EHMT1, ELL, ELOA, ELOVL4, EMD, ENDOG, ENTPD6, EP400, EPG5, ERH, ERLEC1, ERLIN2, EYA1, FAM219A, FBXL4, FBXO31, FICD, FKBP5, FMR1, FOLR1, FOXG1, FOXO3, FOXP1, FTCD, FTSJ1, FZD4, GABRA1, GABRA6, GALK2, GAMT, GDA, GJB1, GMEB2, GMPPA, GOLGA5, GPATCH2L, GPR88, GRIA3, GRIK2, GRM1, GRN, GTF2B, GTF2F2, GTSE1, H1-2, HDAC8, HERC2, HIF3A, HMMR, HOXA4, HPRT1, HTT, HYCC1, IARS1, ID3, IDUA, IGBP1, INPP5E, IRF2BPL, IRF3, IRX5, ITFG2, ITSN1, KANSL1, KAT8, KCNQ2, KCTD7, KHK, KIF14, KIF15, KIF18B, KIF20A, KIF23, KIF4A, KIF5A, KIF5C, KLF9, KMT2A, KMT2D, KNL1, KPNA1, KPNA6, KPTN, LAMB1, LARGE1, LARP7, LARS1, LDHD, LGALS8, LMO1, LUC7L2, MAFA, MAGEL2, MAN1A1, MAN1A2, MAN1B1, MAN1C1, MAN2A1, MAN2A2, MAN2B1, MAN2B2, MAN2C1, MAPK15, MAPK6, MAPKAP1, MAPRE1, MAU2, MBD5, MBD6, MC1R, MECP2, MED12, MED12L, MED13L, METTL15, MGAT2, MKI67, MLST8, MLYCD, MOSPD2, MPDU1, MPLKIP, MRPL58, MTR, MTRFR, MTRR, MYH14, NAGA, NAXE, NCAPG, NDC80, NDE1, NDP, NDST1, NELFA, NELFB, NELFCD, NFIX, NIPBL, NPVF, NR1D2, NSMCE4A, OCRL, OPCML, PAK3, PAPOLA, PARD6A, PCDHB6, PCIF1, PDAP1, PDHA1, PDX1, PGAP2, PGAP3, PHETA1, PHETA2, PHGDH, PHKG2, PIGA, PIGK, PIK3CD, PIK3R2, PIR, PLK1, PLP1, PMS1, PNKP, PNPLA6, POLR2C, POLR2J, POMT1, POMT2, PPIAL4A, PPM1K, PPP1R15A, PPP2R2C, PPP2R2D, PPP3R1, PPT1, PQBP1, PRKAR1A, PRKCB, PRPF6, PRPF8, PRSS12, PSMD9, PTDSS1, PTS, PUS1, RAB18, RAB25, RAB39B, RAB3GAP1, RABGAP1, RAD21, RAD23A, RAI1, RANBP2, RANGAP1, RAP2C, RBBP5, RBMX2, REC8, RELN, RERE, RHBDL2, RHEB, RHOQ, RICTOR, RIT1, RNASET2, RNF11, RPL4, RPRD2, RPS10, RPS6KA1, RPS6KB1, RPS7, RPUSD4, RRN3, RTTN, SATB2, SAXO6, SCN1A, SDF2, SDF2L1, SEC23IP, SEC24A, SEMG1, SEMG2, SEPSECS, SETD5, SF3A2, SFXN3, SGSH, SGSM3, SIRT2, SKI, SLC12A3, SLC18A2, SLC19A3, SLC25A21, SLC2A1, SLC2A2, SLC33A1, SLC35A1, SLC35A2, SLC35A3, SLC35A5, SLC39A7, SLC4A4, SLC6A8, SLC9A6, SMAD4, SMAP1, SMAP2, SMARCA1, SMARCA2, SMC1A, SMC2, SMC3, SMS, SNIP1, SNRNP200, SNRNP40, SOAT2, SOS1, SPINT3, SPOP, SPP1, SPP2, SPTAN1, SPTBN2, SRD5A3, SRRM2, SSU72, ST3GAL5, STAG1, STAG2, STAT3, STK38, STXBP1, SUGCT, SYNJ1, SYP, SZT2, TAF12, TAF2, TBC1D23, TBCD, TBCE, TBX10, TCEA1, TCF4, TECPR2, THOC6, TIGAR, TLE1, TMCO1, TMEM237, TNPO3, TOB1, TOP2A, TP53AIP1, TRMT10A, TRRAP, TSC1, TSC2, TTI2, TUBA1A, TUBA1B, TUBA1C, TUBA3C, TUBA8, TUBB, TUBB2A, TUBB2B, TUBB3, TUBB4A, TUBB4B, TYMS, UBE3A, UBR5, UGT2B4, UMPS, UNC93A, UPF3A, UPF3B, UQCRQ, USP16, UTP25, VANGL2, VDAC1, VPS13A, VPS13B, VPS13C, VPS33A, VPS52, VPS53, WAPL, WASHC4, WDR45, WDR5, WDR81, WDR82, WWOX, XPA, XPC, XYLB, XYLT1, YAP1, YWHAB, YWHAE, YWHAG, ZBTB16, ZBTB20, ZBTB22, ZBTB24, ZEB2, ZMYND11, ZNRF1, ZSCAN2, ZSWIM6
